Paper: PMC8396604
Gene lists read by software from the paper's tables and supplementary files (Rummagene). Names were converted to human gene symbols, whatever the organism studied; row order is not kept.

Column: ijms-22-08951.nxml--Protein
Caption: ≥ 50% rel. ∆, 14 in total, were common to the three non-cell-autonomous structures (**Table 7**)  Peptide number comparisons of OTX2 putative protein partners common to non-cell-autonomous structures. Cell-autonomous partners are indicated in boldACIN1ACOT11ARCN1DDX46EIF4A3FIG4KCND3PIKFYVERBM25SF3A1SF3B1SNRNP200THOC2VAC14
Genes (9): ACIN1, ARCN1, DDX46, EIF4A3, RBM25, SF3A1, SF3B1, SNRNP200, THOC2

Column: ijms-22-08951.nxml--Protein_1
Genes (23): MAP4, MCM3AP, MECP2, MLYCD, MYCBP2, PIKFYVE, PITPNM2, POLDIP3, RBM39, RHOT1, RPL19, RPL21, RPL22, RPL29, RPL35, RPL36A, SRRM2, TJP2, TMPO, TNS2, TRPV4, VRK3, ZFR
